Paper: PMC6542853
Gene lists read by software from the paper's tables and supplementary files (Rummagene). Names were converted to human gene symbols, whatever the organism studied; row order is not kept.

Column: 41598_2019_44574_MOESM3_ESM.xlsx-Supplementary_Table_S2-Supplementary_Table_S2_List_of_genes_differentially_expressed_in
Caption: including its classic target genes APCDD1, AXIN2, and TCF7 (Fig. 1c and Supplementary Table **S2**)  Supplementary Dataset Table S2
Genes (1756): HACD1 GPR68 IL6 FAM43A RAB8B TMOD1 BMP7 UGCG CASP1 LRATD1 TOX NCOA7 H2AX LRRC45 MSH6 DENND3 GRIA4 PGD WDR62 EEA1 ESCO2 CAV1 SNAI1 SH2D4A RAD23B MYH9 TRABD2A TFPI LDLR ITGB3 LRP8 FAP TMEM176A PLXNB1 E2F8 RGS12 RFLNB NCAPH ITSN1 SMCHD1 CDC45 TRIP13 FTL NFE2L2 TMCO1 KIF24 HSP90AB1 RET RPS6KA3 LOXL1 GTF2F2 NUB1 TLNRD1 DUSP5 TBC1D8 CD44 KIF26B SEMA5A GSPT1 GBP4 CTDSP2 CABLES2 TBC1D2 FMN2 PPP1R3C WWTR1 DDAH1 ACSL3 COL5A2 ERCC6L RIPK2 MPHOSPH6 GALNT5 LRRC15 DDIT4L PTGR1 GBP1 ZBTB49 GDF15 HECA SFMBT2 ADGRA3 ANGPT1 ZNF217 PXN CITED2 EXT1 TMF1 OSR1 PLPPR4 PKMYT1 AMIGO2 PITPNM2 HIP1 NAV2 PALMD NUCKS1 NXN ARHGAP11A NPY ASF1B ARPC3 KNSTRN STMN1 LIPG F2R TSPAN2 CDK1 IRS1 LIG1 SH3KBP1 B4GALT5 LYAR RTP4 PXK TBC1D4 TGFB2 C5 FAM241B SDHB ASL BNC2 RAB3B PKIG LCOR MYO5B ME1 TSPAN9 INKA2 PTGFR CTNNAL1 PODXL KRTAP1-5 FRMD4A APBB2 STAT6 SIRPA CDK17 LAMP2 VWCE MITF GPR153 IFIT2 SKIC3 GLI3 MRPL49 PALLD ASB6 SRXN1 RPA1 CMC4 FOXM1 MORF4L2 FHL2 GALM LACC1 DACT1 ZFP36L1 SPSB1 SGK1 NNMT ASTN2 POLD1 STEAP3 TMEM106A RAB27B SGO2 KCNH1 GARRE1 FBXO34 PIGA TPX2 FGF7 CDH6 SGPL1 ATP6V1A SETBP1 ABHD5 CLIP2 TGFB1 RASSF7 ARID3A APOL2 ORC6 TXNRD1 FIBIN TSHZ1 RFC5 PSME2 CNN2 ATRIP BANK1 PARP1 BDH1 GASK1B TPBG NCK2 POC1A ANXA11 EML4 PSCA PRDX1 PRICKLE1 NMNAT2 ITPRIP UBE2H TMEM25 SYNRG GSTM3 EPHA4 LAMB1 TMED5 SPAG5 MAMLD1 TSPYL1 YBX3 HELLS PRRT3 LRRTM2 PARP2 GATAD2A SMC1A LRP11 PARM1 DCLRE1B ZNF710 BMP4 MAN2A1 CD1D H1-0 H1-2 C1GALT1 TUBGCP4 CEP55 S1PR3 KIFC1 EZH2 SREBF2 REEP5 BRF1 RHOBTB3 PITRM1 AJAP1 DMC1 STC1 TDP1 DOCK5 ELK4 UBC NECTIN3 ACSL4 TCAF2 GPNMB VEGFA USP46 USP53 PPFIBP1 CAVIN1 UBE2QL1 ATP10A EDN1 UCK2 SORT1 PLCB4 CEBPG JAG1 FAM162B BUB1 SRPX2 OXTR MYO9A CDK14 LAMA2 KYNU POLR2A ARL4C ABLIM3 ENC1 NUSAP1 TRIM32 TMSB15B HJURP LZTS1 CYP1A1 POLR2G IGFBP3 PDE8A PELI2 TMEM106C BTG1 SCN5A PDGFRB VAT1L S100A6 NMT2 STARD13 ENO1 RBMS2 SLF1 HMGB3 CENPE FGFR3 AXIN2 CD9 ISOC1 ADAM19 DLC1 FOS VSTM4 PDGFRA DSTN CDCP1 INCENP ECT2 PLS3 RFC4 MPP4 MAP1B SKA3 ELL2 HOXB2 PPFIBP2 MINPP1 NFATC2IP CCN1 CD59 GJA5 FLNB CASK PDE4D EGLN2 NCAPD2 VEPH1 SLC12A8 RPA2 STARD5 CKAP2L MELK ZFP30 AMACR TUBA4A FADS2 C1orf21 ELP4 KCNE4 UBE2C NBPF3 MMP2 PRAG1 UBAP2 ZRANB1 CAB39 ARF6 NIBAN2 MGAT5 PLA2G4A ERRFI1 CSRNP1 GPR63 IL1R1 LMNB2 BAALC WNT16 FOSB DHFR GBP3 ARLN DMRTA1 GINS2 CLASP1 LRRN2 MAPKAPK2 TCTN3 RRAS2 CDK2 SLC1A5 NUP62 CDKN3 CNPY2 ZBTB21 KIF15 PBX3 INA COPS8 CUL4B POLQ CDCA5 BRIP1 CHN1 BTBD9 GMNN NEDD4 BAG3 FZD4 COLGALT2 ZBTB43 MAGED1 MCM8 PRR11 SAMD12 SKP2 DRAM1 GLA AHSA1 CALHM5 ZIK1 FUT8 MTMR4 PPARG AP2B1 OIP5 FANCI TOP2A STON1 ERG28 SLC2A3 GTF3C5 PRPS1 GTSE1 ETS1 ITGA3 PAPPA COL13A1 LAP3 PCLAF RBPJ IQGAP3 CYB5B SRGAP1 GJB5 RSAD1 LIMD1 VIM IL16 TNFAIP6 KIF4A PTPRK PPIC HACD3 SH3RF2 COL6A3 C5orf15 TXN TNFRSF1A ARID5B FANCD2 SLC8A1 AGTPBP1 THEMIS2 MAB21L2 LPXN SAV1 CLTA CHAF1A POGK KCNF1 HIBADH TTF2 SERINC1 RUNX1 CCNE2 E2F1 RNF128 MKI67 ABHD4 CHSY3 TMEM50A AGPS TMEM187 FHOD3 PNMA1 ANKH IL24 FNDC3A H2BC5 CORO7 CCNB2 LRRN3 MAF MYO10 CORO6 CDCA2 CEBPB MCM5 MYH10 STARD4 ETFA MMP3 PAAF1 UGDH MAP4K5 P3H2 INSC CSGALNACT2 PRELID3B MAFF CLDN23 LRRC20 CADM1 SHANK1 STXBP6 RAP2B NTN4 SUV39H1 FBXW5 NSA2 C14orf132 SHANK2 NPC1 TMEM43 NSG1 MCM3 TMEM135 SPCS3 SPC25 LRRC32 MAMDC2 SERP1 TM9SF2 RPS6KA2 H2AZ1 PAQR4 RPS25 ADGRG6 EPHA2 SYTL4 SLC3A2 TMEM35A ETV1 INMT TNS3 LPCAT2 RFTN1 ITM2B NKD2 MGLL TKT GINS3 MLLT11 FBN1 CEBPD HEG1 ITGB5 RPLP2 ZNF367 DUT RNASEH2A HTATIP2 KLHL2 MTERF2 IPO13 SOX6 PREB HMGA1 IL33R HMGB2 PDE7A KIF18B FZD8 KBTBD7 SEC14L1 RAPH1 SMIM3 YIPF1 BMERB1 FOSL2 PTK2 CIT RORA MMD FNIP2 PSMB9 ITGA8 CLCN3 ARHGEF18 POLE CCND1 MICU3 PRKAR2B HLX EPHX1 STAG1 HSPA5 MTFR2 OVCH1 ATAD2 NIPAL3 NOTUM CENPO MMP10 CSF1 ATAD5 QKI TAOK3 IMPG2 RGS2 CREB3L1 ST3GAL2 EMC3 BUB1B CLTC SEL1L3 KLHL5 GPATCH11 KALRN TNC DRP2 RPL31 EPS8 PCSK6 SCN9A TSPAN14 ITPRID2 UBE2Q1 SERPINE1 CHAC1 IL6ST PTGER4 YIPF5 EPG5 MRPL36 EEIG2 KIT GPI SUSD2 LARP4 APCDD1 ZFPM2 LEF1 SLF2 UGP2 STING1 AURKB MBNL2 SNX24 ITGA1 FBXL6 TGM2 GPC4 GPX8 TMTC3 ALPL RGS4 SLC49A4 RAB15 SLC14A1 KIF13B BLOC1S6 SOCS5 AXL PPME1 NEMP1 GDE1 CENPL GLUL NKD1 TMTC1 ABCC3 CXCL14 KNTC1 LBH CYTH3 ARRDC3 WWP1 TSPAN3 MOAP1 LIMS1 LPCAT1 KCTD10 MXD3 CCDC93 MAN1C1 MASP1 SHC4 LEPR DNAJC25 KCTD12 ASS1 TEDC2 GSTCD RGS20 COBLL1 OTUD5 GAB1 HSPB8 IFT46 SHCBP1 CIP2A ERCC6 SLC6A6 AMPH ZFHX2 P4HA1 ARL6IP1 USP48 SMURF1 GRIK2 TLE4 MTHFD1 CHMP1B IDI1 AKAP1 PRKAB2 FIGNL1 CABLES1 PDXDC1 SLC40A1 STT3B BTRC PSMB10 HRH1 FAM20C DHCR7 ITPR3 PTBP3 RTN4 SHROOM2 VWA2 JKAMP BMP2 SMIM14 HPSE SAMD9L VMP1 WDR27 TUBA1A RGS3 TMEM176B B2M ACKR3 AP2S1 CDK6 MMP1 HS3ST3A1 GFPT1 ZNF620 MCOLN2 BHLHE40 GALNT1 PTPRE PGRMC1 FOXRED2 RFC3 NUP214 DEPTOR MFSD6 AKR1B10 PLCB1 NCAPD3 PEX19 TACR1 PTP4A2 FAM89A DSN1 ADGRG1 PLEKHA6 LYST TMPO FEN1 DHTKD1 SMPD3 FILIP1L DCBLD2 TRIM13 CEP85 BCAT1 PLK1 KIAA0930 SHQ1 HMGCR CARD16 MAT2A CXCL12 NID1 NEURL1B TCAIM KIF22 ARNT2 SYNM EZR SLC16A7 ZFP36L2 GSE1 UCP2 SSR2 VASN RIN2 EMC7 CABIN1 NATD1 CLN8 SLC18B1 FGF2 ZDHHC5 HACE1 PNRC1 RRM1 BCL9 ITGA2 CCR1 CCDC134 HIF1A CKS1B HUNK TMEM100 IFT57 MEST CDC42EP1 JCAD DAP STARD7 DEK SLC25A10 TBC1D19 PRC1 CCDC51 ZFAND5 KDELR2 SHISAL1 NCK1 MPG MCTP1 CPPED1 RND3 IPMK MDGA2 RGS10 CDCA8 KIF20B GREM2 SYNJ2 CPA6 MMS22L ARMCX1 C6orf62 IRAG1 SNX18 SVIL RIOX2 TJP2 MTSS2 KLF8 CCDC186 MMP14 SYNE1 ATP1B1 TLN2 HMMR NTF3 ATP9A HAUS2 IL15RA CERS2 ABCB1 MSC OASL AHR CEP250 TAPBPL SKP1 GALNT10 EGR1 CNPPD1 ZNF213 FASN CDCA3 GSTO1 PMEPA1 NUDT11 BDKRB1 SLC27A6 BACH1 KRT4 OSBPL6 CHKA CCP110 ELP3 ZCCHC24 GPATCH8 SLCO2B1 TROAP C11orf58 GFM2 NTM OGDH RHOBTB1 UBR7 MYH13 MYOF ERP44 TACC1 DNAJA1 DPY19L3 RPL37 PPIB ZFP90 HOXB7 SCAI CXCL8 PTX3 NALF1 TSPYL2 ENAH FGF13 EXO1 PDE4DIP DOCK4 H1-10 CDK7 RASL11B ABAT TENT5A KCNE1 CCDC184 HGF COL5A1 SYTL2 SLC16A6 PLIN2 CLEC2B CTDSPL LMAN2L APOBEC3G FGL2 BDNF HSD17B2 TRPV2 ORC1 IRF1 KIAA0040 CBR1 IL6R GALNT2 PVR MAST2 TMEM47 BARD1 ADRB2 CAMK2N1 GINS4 ARHGAP18 PLIN3 CDYL ZBTB44 DENND2A UHRF1 DLGAP5 WDHD1 PLEKHA2 SPCS1 TUBB3 QTRT1 USP43 KIF11 NR2C2AP LRATD2 ESPL1 CEP57 TBC1D2B TSC22D1 ABITRAM PDLIM1 DNAJC13 PTGER3 APPL2 CDK5RAP2 LARP6 MARK3 PAQR5 ARHGEF28 PAG1 SEMA7A CDK2AP2 ETS2 FGF9 FERMT2 CSPG4 TFPI2 CRISPLD2 SMAD3 TWSG1 TCF7 NNT ZNF547 SS18L2 TTC7A APOL1 STC2 ETF1 BIRC5 BCL6 AP3M1 KPNA2 COL15A1 CTSO DNAJB11 MEF2C IL21R SKA1 EPAS1 RASL11A RNF144A LIMA1 FAM111B ID1 PDE1C RBL1 SLC35F3 LHFPL2 MASTL MYLIP TBCCD1 SCFD1 INHBB COL6A1 GLIS3 PAPSS1 HAPSTR1 SACK1D PPA1 ADAMTS9 SOD2 UTP3 ERLEC1 AFAP1L2 STYK1 ZNF503 SPECC1L RGL1 COL4A1 GCLC PLPP1 ARHGAP28 HOXB5 PIMREG SYT7 CASP4 SIK2 L2HGDH CLDN1 OSGIN1 APBA1 PROCR FHL1 ANK1 GPC3 ARHGAP17 EXOC6B MAD2L1 BAG2 INPP5A ACAT2 FAAP24 SH3PXD2B ZNF473 KCNJ6 MFHAS1 USP33 INSIG1 RAD51AP1 SLIRP TCF21 BTN3A3 EGFR HERC4 TYMS KIF23 AURKA SLC4A4 ACTN4 TM4SF1 CXCL1 TMEM37 LAMC1 SMC2 DIAPH3 KCTD15 WFDC1 ARMC9 USP44 STXBP5 TICRR PKNOX1 ENTPD4 SLC16A14 LPAR1 NABP1 SOD1 MSN ACACB IPO9 KNL1 NEIL3 UBA7 HERC3 BET1 ADAMTS12 PGM3 PDE4B BRI3BP ITGA11 MCM7 CENPI HIC1 CENPU FANCG RACGAP1 SLC37A4 GLS SLCO2A1 UCHL1 ATP5MC3 TRPM2 CCDC15 KCNQ5 EBP DNAJC6 SCD FBXL7 BLM GJA1 RHOB BLZF1 HTR7 CD200 CYP26B1 HDIP1 AOX1 GYG1 PLK2 NR2F2 TALDO1 GNA13 TENM1 EYA4 S100A4 IQSEC1 CLIP4 GPC6 PRDM1 PCDH18 KCNN2 FTH1 OSER1 KIFC2 SPINT1 MFSD1 ANXA2 SEMA3C EDEM3 MAP4K3 LOXL2 SLC16A4 STK32B MND1 PPIF TRIO ETV7 SMC4 WDR76 SEC22C ABCA1 PAK1 PIP4K2A ATP8B1 HOOK3 RHOU SLC7A2 RXRA IL12A VWF ARL6IP5 ENPP4 ANGPTL4 NBL1 CDCA7L DTL ODC1 RHNO1 UBE2L6 IGF1R MYO1B CENPN FBLIM1 SLC30A1 POLA1 PRKDC PRDM2 CNPY3 GOPC SNAPC1 GK F2RL2 SRRM1 CDC6 C1QTNF7 DHRS7 RFWD3 TMCC2 NFRKB GBE1 MVD C1QBP FER1L6 CLCN5 PSMA3 HK2 CEP192 ANKRD13B ILDR2 PTPN13 B4GALT4 APOL6 IGFBP5 MMADHC GNG11 SLC16A2 PDE5A GINS1 SPARC CNN3 GLI2 TEAD1 MMP11 PTGIR TACC3 DNMT1 DHCR24 ANLN TOX2 ST3GAL5 CHST11 ITGA6 TMBIM4 SLC9A9 LIF RAB10 SH3YL1 ANKRD13A CCDC50 IRAK2 FAR1 PDGFD NYNRIN FLT1 FKBP11 MCC NEO1 SOX4 INHBA RAB23 PKP2 TIMELESS TIMM17A SLC20A2 FANCA TSPAN12 NHS F3 CDK20 PLSCR1 HSD17B6 GCLM ID2 NET1 MCM4 TUBB PHF20 SASH1 LACTB CCN2 LRRC75A SLC35G2 LSM14A DCUN1D2 RAP2A CYB5R2 CYP1B1 RRM2 IL4R PRKX HMGCS1 SLC25A30 SNAP25 COL4A2 AHRR NMD3 RBPMS LAPTM4A PLAU CLN5 MAGEH1 TRPC3 ANKRD40 B3GLCT CTSL COL18A1 CDT1 NT5DC3 NLK SLC9A3 DEPDC1 BDKRB2 CYB561 CRMP1 DNA2 TRIP11 LOC728392 PLEKHS1 MXRA5 KHDRBS3 CHAF1B BCKDHB HS2ST1 GSR NPTX1 XPO6 CKAP5 DHX40 MYOCD TMA16 SQOR OSGIN2 MYG1 SQSTM1 DNM3 ISCA1 ASPH NFU1 PMP22 PGM2L1 WTIP GNAI1 XPO1 NHSL1 CDKN2C CKAP2 YPEL5 POLA2 BASP1 CLN6 GBP2 RAD18 NAV1 THBS1 ILF2 CHST3 FZD1 GEN1 KIF20A DPYD NTNG2 SIPA1L1 AHCYL1 TNPO1 ARHGEF6 ALDH9A1 C2CD2 MRPL44 CHL1 PARD3B PPP3CA SERPINB9 NUMA1 IRGQ RCN1 CPLX2 CDC14A DSEL SERINC2 PREX2 ADRA1D TBC1D14 TSPAN15 MBOAT1 GABRE STRAP PLSCR4 TUFT1 MGARP DCK NR2F1 SSH2 PDE11A UBE2T FRY FOXF1 DLL4 RDH10 FAM107B G6PD PARL EPB41L1 FBXO30 BNIP3 ANKRD16 UXS1 PLEKHA4 VGLL4 TXNIP UACA MAPRE2 PSD3 ST8SIA1 TTC28 ALCAM POLD3 CCNJL SLC12A2 RNF152 CAMK2D RIMS3 DPYSL3 SRSF7 SAP30L KLHL21 PREPL VGLL3 PIR PTN MCOLN3 VWA5A DUSP10 VCL CBLN2 COPS4 DPP4 ZWILCH TBX2 BRCA2 STOM TMEM164 PDGFRL GPR161 COL14A1 ZNF300 PDPN PRSS23 SEC22B MBNL3 PNMA2 SYNPO PRR5L ZEB1 IER5 AGFG1 EFCC1 OSBPL3 FMNL2 TLE1 SLC16A1 SRD5A3 HASPIN POPDC3 C6orf132 MYORG NDFIP1 ZSWIM5 CLSPN ABI2 BCL2 CCDC14 NAT10 DDX47 TPM1 CSE1L HEATR5B PPM1E THBD THSD4 MCM2 MAPRE3 ENO2 PRKAA1 GREM1 VCAM1 MSMO1 PRRG1 WNT5A ID3 BRCA1 RPP14 ABLIM1 WIPI1 GPRC5B LMO7 ACP3 SALL1 RNLS AFG2A PRNP WDR35 CRACD AVPI1 SEMA3A TBXAS1 ZBTB42 HEBP1 POMP C6orf120 SAMD4A CGNL1 KLF9 PIK3CD ATXN10 SEMA6D NAPB TAPBP MMP15 PRIM1 SPIN4 PXDN PRXL2A TEX11 VWA1 MCTP2 ADAMTS1 CNPY4 ARSK SMURF2 ABHD16A ARHGAP19 TCF19 FAM171B PIGX FOXL1 C2CD3 NCAPG LRRN4CL CCL2 MGST1 KIF2C DHX32 NDC80 TNFRSF11B EMP1 ANXA5 DIO2 DCBLD1 RICTOR CHTF18 ATP8B4 RARB RECK ZWINT SCARA3 FADS3 SH2D5 ZC3H7B SGCD RAD21 CISD1 GPR37 TRNP1 SOBP DNAH5 PACS2 PEX16 CENPK LIMCH1 CD47 DKK2 HNRNPM SOAT1 COLEC12 CRY1 NSD2 FKBP5 FBH1 TM2D2 MARCKSL1 CMKLR1 SGIP1 MACIR SPON1 SPRY4 CASS4 PMAIP1 HMOX1 MYLK KITLG MAFK CHAMP1 PBK CNNM2 FLT3LG FIRRM GRK5 SRPRB FN1 TPM2 ANKRD13C ARHGAP26 TMEM158 SSX2IP INSYN2B TRIM59 REEP2 COX5A HOPX TCOF1 RUSC1 RAD51 SUPT16H AKR1B1 MACF1 CASP2 HMGA2 EIF5A2 PPP1R12B ITPKB MBOAT2 NRP2 ZGRF1 MYL12B HYCC1 MCM10 COTL1 CDR2 C21orf58 APOL3 PSTPIP2 ADORA1 E2F2 TMEM263 PLK4 CIART DGKG CDC20 RASA1 NCAPG2 SSBP3 SLC38A4 MORN4 GPRC5A DKK1 LMNB1 TYK2 PRCP FAM111A CXCL10 BPGM MCM6 YWHAQ FST ZNF672 ARHGAP32 CKAP4 NAMPT DSTYK CEP72 PHAF1 ANO4 IL1RN CENPF GADD45A INTS6L HLTF ACSS2 ATP2B4 SMPDL3A MARCHF4 SV2A AKAP12 ATOSA DSE TNFRSF19 TDP2 PTGR3 SMARCA1 GAS7 MYBL2 CTR9 CCNF MOSPD1 KIAA1217 EXOC3 GDPD5 ZNF804A GOLM1 OGG1 KLHL42 CEMIP TRPA1 IFNGR1 G2E3 RIT1 C4orf46 ARSI PLAT INHBE DLG1 MAN1A1 GLRX CDC42EP3 CAMK2N2 TADA1 NBR1 RMI2 SEMA6A ABCC1 ADAMTS5 OSMR OAF CAV2 ARL4A SYNE2 C1orf198 SMAP2 NDC1 RALA BTF3 DIPK1A VEGFC KRT34 TTK DTX4 EBNA1BP2 TMEM63B PABIR2 PCNA MSH2 PTGS1 NQO1 MIB1 CALD1 ZNF761 CHRM3 ALDH3B1 CCNA2 BUD13 PLEKHG4 COLEC10 ST3GAL4 EFEMP1 SPDL1 SLC7A11 DUSP14 TPCN1 CPZ TK1 TTLL5 LPAR3 STIL FSTL4 TSLP AKR1C3 ZNRF3 PTGES LRRC58 SERTAD1 CEMIP2 USP1 MAP3K6 CNIH3 SGO1
